Paper: PMC11177913
Gene lists read by software from the paper's tables and supplementary files (Rummagene). Names were converted to human gene symbols, whatever the organism studied; row order is not kept.

Column: NIHPP2024.02.15.24302255v2-supplement-1.pdf-4-Gene
Genes (8): C2, C3, C4A, CYBA, CYBB, NCF1, NCF2, TREX1

Column: NIHPP2024.02.15.24302255v2-supplement-1.pdf-5-Gene
Genes (10): ACP5, ADAR, IFIH1, KRAS, PRKCD, PTPN11, SAMHD1, SHOC2, STAT1, STING1

Column: NIHPP2024.02.15.24302255v2-supplement-1.pdf-5-Protein
Genes (8): ADAR, IFIH1, KRAS, PTPN11, SAMHD1, SHOC2, STAT1, STING1
